Gene lists read by software from the paper's tables and supplementary files (Rummagene). Names were converted to human gene symbols, whatever the organism studied; row order is not kept.

Genes (8): ERBB2, NRG3, EGFR, ERBB4, NRG2, ERBB3, NRG4, NRG1
Column: biology-14-01225.nxml-Table_1-Gen

Paper: PMC12467189
